Source: Rummagene, which extracts columns of genes from supplementary tables. Genes are given as human symbols even where the study used another organism, and not in the table's order.

Genes (7): ITGB8 ITGB1 ITGB4 ITGB6 ITGB5 ITGB3 ITGB2
Column: 12672_2024_Article_1047.nxml-Table_1-ITGBs

Genes (8): ITGB7 ITGB3 ITGB4 ITGB5 ITGB2 ITGB1 ITGB6 ITGB8
Column: 12672_2024_Article_1047.nxml-Table_2-Gene

Genes (10): AHNAK2 TGFBI VSIG4 ALOX5AP PTGER2 SLC4A11 GBP4 CXCL9 CXCL10 RARRES1
Column: 12672_2024_1047_MOESM1_ESM.docx-2-Genes

Paper: PMC11139846
